Paper: PMC9132888
Source: Rummagene, which extracts columns of genes from supplementary tables. Genes are given as human symbols even where the study used another organism, and not in the table's order.

Column: 41598_2022_12815_MOESM1_ESM.docx-0-Fraction_name
Caption: three sequential organic solvents extractions: ethanol (EH), ethyl acetate (EA), and hexane (HE) (Fig. **S1**)  Supplementary Information 1
Genes (6): F7 F3 F2 ATP5PF F8 F5
